Paper: PMC2873256
Gene lists read by software from the paper's tables and supplementary files (Rummagene). Names were converted to human gene symbols, whatever the organism studied; row order is not kept.

Column: 1755-8794-3-12-S2.XLS-Sheet1-Gene_Symbol
Caption: H9 APCs (samples C), which constitutes the GDvC gene list shown in Additional file **2**  Additional file 2Table S2: Differentially expressed gene transcripts in GD v. C cell populations. Excel spreadsheet of all differentially expressed genes in trisomic BG01V APCs (samples G) and CCF-STTG1 astrocytoma cells (samples D) relative to H9 APCs (samples C) and referred to in the text as the GDvC comparison. All data filtered using a p value of < 0.02  Click here for file
Genes (1359): ABCA12 ABCB1 ABHD10 ABHD13 ABHD5 ABHD6 ABLIM1 ABLIM3 ABR ACACB ACAD10 ACO1 ACOT2 ACTC1 ACTG2 ACTN1 ACVR2A ADAM23 ADAMTS12 ADAMTS15 ADAMTS6 ADAMTS7 ADAR ADARB1 ADCY10 ADCY2 ADGRL4 ADIPOR2 AEBP1 AFAP1 AFAP1L2 AFG3L2 AGA AGGF1 AGPAT1 AGR3 AHR AKAP9 AKIRIN1 ALDH1B1 ALDH3A2 ALDH3B1 ALG11 ALG2 AMBRA1 AMFR AMMECR1L AMPD3 AMPH ANGEL2 ANK2 ANKFY1 ANKMY1 ANKRD13A ANKRD13B ANO10 ANO5 ANXA10 AP1AR AP3S1 APH1A APOBEC3F APOBEC3G APOE APOLD1 AR ARAP2 ARCN1 ARHGAP20 ARHGAP32 ARHGAP6 ARHGEF6 ARL8B ARMCX2 ARPC2 ARSJ ASAP1 ASAP3 ASB1 ASCC3 ASPH ASPHD1 ATAD1 ATG7 ATN1 ATP10A ATP13A2 ATP13A3 ATP2C1 ATP5MC2 ATP5ME ATP5MJ ATP6V1B1 ATP6V1G1 ATXN7L2 AUTS2 AVPI1 AZI2 B4GALT4 BAALC BBOX1 BBS7 BCAR3 BCL10 BCL9 BCLAF3 BCR BDKRB1 BDKRB2 BDNF BEND5 BEX1 BFAR BIVM BLZF1 BMAL1 BMF BMP2 BMP6 BMPER BNC1 BOC BOLL BPGM BPNT2 BRD3 BRF2 BRINP2 BSDC1 BST1 BTBD1 BTN2A1 BTRC C10orf88 C11orf24 C11orf71 C1GALT1 C1GALT1C1 C1QTNF5 C1S C1orf56 C22orf31 C2CD5 C3 C3orf52 C4B C5orf46 C6orf89 CAAP1 CABIN1 CACNA1C CACNB3 CACNG7 CALD1 CALHM2 CALHM5 CALM2 CALU CASKIN2 CAVIN3 CC2D1A CCDC107 CCDC186 CCDC40 CCDC57 CCNDBP1 CCNG1 CCNH CCNL2 CCNY CCT4 CCT8 CD274 CD2AP CD44 CD86 CDC16 CDC42EP2 CDC50A CDCP1 CDH10 CDH4 CDH6 CDK10 CDK12 CDK14 CDK16 CDK17 CDK6 CDK7 CDK8 CDR2 CDV3 CDYL2 CELSR1 CEMIP2 CENPV CEP68 CFAP300 CFAP46 CFHR3 CFL2 CHCHD6 CHCHD7 CHD4 CHIC2 CHMP5 CHST11 CHTOP CISH CLDN1 CLDN23 CLN8 CLU CMPK1 CMYA5 CNEP1R1 CNIH1 CNIH4 CNN1 CNNM3 CNOT7 COA8 COG2 COL21A1 COL25A1 COL4A1 COL4A6 COLEC10 COLEC12 COMMD6 COMMD8 COPB1 COQ10B COQ8A COX16 COX5B COXFA4L3 CPEB2 CPXM1 CREBBP CREM CRTC2 CRYGC CRYZ CSF1 CSGALNACT1 CSRP1 CST1 CST2 CTBP1 CTNNAL1 CTSD CTSH CTSZ CTTNBP2NL CUBN CUEDC1 CUL2 CUL4A CXADR CXCL1 CXCL16 CXCL5 CXCL6 CXCL8 CXXC5 CYB5R2 CYBC1 CYP2R1 CYRIA CYTH2 CYTL1 DAAM2 DAB2 DACT3 DCHS1 DCLK1 DCN DCTN6 DCUN1D3 DCUN1D5 DDAH1 DDRGK1 DDT DDX10 DDX5 DDX55 DEGS1 DENND4B DERL1 DGKA DGKI DHRS1 DHRS7 DHX8 DIMT1 DIO2 DIS3 DIS3L2 DISC1 DKK2 DLG1 DLG5 DLST DNAH5 DNAI4 DNAJB11 DNAJB14 DNAJB4 DNAJB9 DNAJC1 DNAJC16 DNAJC21 DNAJC24 DNAJC25 DNAJC5 DNASE1 DNER DNMT3A DOCK5 DOCK7 DPH3 DPH6 DPM1 DPP4 DRAP1 DRAXIN DRC4 DSP DTNB DTNBP1 DUSP1 DUSP11 DUSP23 DUSP4 DVL2 DVL3 DYNLT3 EBF1 EDNRB EEFSEC EEPD1 EHMT1 EHMT2 EIF2A EIF3M EIF5A2 EIF5B ELL2 ELOVL4 ELP1 EMC3 EMC7 EML1 EMP2 EMX2 ENC1 ENTPD4 ENTPD7 EOGT EPG5 EPGN EPHB3 ERAP2 ERCC5 ERCC6 EREG ERGIC1 ERGIC3 ERLEC1 ESM1 ETF1 ETFA ETFDH ETHE1 ETNK1 ETV1 EVI5 EXOC2 EXOSC7 EXT1 EXT2 F3 FAM120C FAM135A FAM163A FAM174A FAM177A1 FAM219A FAM43A FAM50B FANK1 FAR2 FAS FBLN1 FBXL2 FBXO22 FBXO25 FBXO33 FBXO8 FBXW8 FCGR2A FDCSP FDFT1 FERMT2 FEZ1 FGF14 FGF2 FGF7 FGFRL1 FIBIN FKBP11 FKBP14 FKBP9 FLCN FMR1 FNDC3B FOXD1 FREM1 FRMD6 FSAF1 FSD1 FUNDC1 FUNDC2 FYTTD1 FZD6 FZD8 GABRA2 GABRA5 GABRE GALNT5 GAREM1 GAS6 GBE1 GCH1 GCLC GDAP1 GET1 GFM2 GFPT1 GFRA1 GGCX GIGYF1 GJC1 GLRX GLS GNA11 GNA13 GNL2 GNL3 GNPNAT1 GOLGA2 GOLGA4 GOLGA5 GOLGA8A GOLIM4 GOLT1B GORASP2 GPATCH2L GPNMB GPR107 GPR135 GPR155 GPR162 GPR176 GPR180 GPRC5B GRAMD2B GRAMD4 GREM1 GRHL2 GRK5 GRSF1 GSDMD GSE1 GSTM1 GSTM4 GSTT1 GTF2F2 GTPBP4 GUCY1A1 GUCY1B1 H1-1 H1-10 H2AJ HACD1 HACL1 HAPLN1 HAUS7 HBB HBD HBEGF HDAC6 HDAC9 HDIP1 HEATR5A HEBP1 HECTD1 HECW1 HEG1 HELB HERC4 HES1 HEY1 HFM1 HLA-DPB1 HM13 HNMT HOXA10 HOXA11 HOXA13 HOXA5 HOXB5 HOXB6 HOXB7 HOXB8 HOXC6 HOXC8 HOXD10 HOXD11 HOXD13 HOXD4 HOXD9 HSD17B12 HSD17B14 HSD17B2 HSPA12A HSPA1A HSPA1B HSPA1L HSPA4 HTATIP2 IER3 IER3IP1 IFFO1 IFI16 IFIT2 IFIT3 IFIT5 IFNA17 IFNGR2 IFNW1 IGF2BP1 IGFBP7 IGSF3 IKBIP IKZF2 IL11 IL13RA2 IL1A IL4R IL6 IL7 IL7R INTS2 INTU IRAK2 ITFG1 ITGA1 ITGA8 ITGB1 ITPKB ITPR3 JADE3 JAM2 JAZF1 JOSD2 JRK KAT7 KATNAL1 KCMF1 KCNA3 KCNJ6 KCNS3 KCTD12 KCTD2 KCTD3 KDELR1 KDELR2 KDM2B KDM3B KGD4 KIAA0232 KIAA1191 KIF3A KIFBP KIRREL1 KLF7 KLHL13 KLHL29 KLHL41 KPNA4 KRT33B KRT34 KYAT3 KYNU L3HYPDH LACTB LAMA5 LAMC2 LBR LCE1B LCMT1 LDAF1 LDLRAD4 LEF1 LEPROTL1 LIAT1 LIF LIMK1 LIMK2 LLGL1 LPAR1 LPAR4 LPXN LRATD2 LRIF1 LRIG1 LRP12 LRPAP1 LRRC17 LRRC2 LRRFIP2 LRRIQ3 LRRN1 LTBR LTO1 LUM LUZP1 LUZP2 LXN LY6E LYNX1 LYSMD4 LZTS1 MAB21L1 MACF1 MACIR MADD MAGEH1 MAGEL2 MALT1 MAML1 MAN1A1 MAN1A2 MAN1C1 MAN2A1 MAP10 MAP1LC3B MAP2K1 MAP3K20 MAP4 MAP6D1 MAPK8 MATN2 MB21D2 MBOAT1 MBOAT7 MCFD2 MDFIC MDK MDM4 MEAK7 MECP2 MED10 MED13 MED26 MEF2C MEST METAP1 MFSD2A MGAT5 MGMT MICAL2 MICALL1 MICU3 MID2 MIMS1 MINDY1 MINDY2 MIPOL1 MKLN1 MMADHC MMP11 MMP16 MOB4 MORC4 MORF4L2 MORN4 MPZL1 MR1 MRAS MRFAP1L1 MRPL3 MRPL53 MRPS10 MRTFB MSANTD3 MSANTD4 MSMO1 MTCL1 MTERF2 MTFR1 MTHFSD MTMR4 MTMR9 MTRES1 MUSTN1 MXD1 MXRA5 MYDGF MYH10 MYH9 MYLIP MYO1B MYOZ1 NAA15 NAA35 NAALADL2 NABP1 NADK2 NAPG NAV1 NBEAL1 NCAM2 NCBP2 NCBP3 NCKAP1 NCOA1 NCOA3 NCOA7 NCOR1 NDFIP2 NDRG4 NDUFA12 NDUFAB1 NDUFS4 NECTIN3 NEDD4L NEGR1 NELFA NEXN NF2 NFKBIZ NFRKB NIBAN1 NIT1 NLRC5 NMRAL1 NPTN NPTX1 NR1H3 NRG1 NRIP1 NRP1 NRXN3 NSRP1 NT5DC2 NT5E NTMT1 NTN4 NUCKS1 NUDCD1 NUMB OAZ1 OBSL1 OCIAD2 ODAPH OGFOD1 OPTN OR52L1 OR8H2 OS9 OSBPL1A OSBPL2 OSBPL3 OTUB2 OXTR P2RX4 P2RX7 P3H2 PABPC4 PALS1 PAPPA PAPSS2 PARP12 PATZ1 PAWR PCBP2 PCDH10 PCDHB8 PCGF6 PCNX2 PCNX4 PDCD1LG2 PDCD4 PDE11A PDE1C PDE8A PDHB PDHX PDLIM4 PDLIM5 PEDS1-UBE2V1 PELI2 PELP1 PER3 PERP PEX13 PEX7 PFDN4 PFDN5 PFKFB2 PGM3 PGRMC2 PHACTR2 PHF12 PHF2 PICALM PID1 PIEZO2 PIGV PIK3C3 PIK3R1 PIP4P2 PISD PITPNM2 PKP2 PLAA PLAGL1 PLCB1 PLCG1 PLEKHA1 PLEKHA4 PLEKHF1 PLOD2 PLPPR2 PLS3 PLSCR2 PLXDC1 PLXDC2 PLXNA2 PMM2 PMP22 PMPCA PODN PODNL1 POGK POLB POLR1D POLR2C POMP PON3 POPDC2 POSTN POU2F2 PPFIA1 PPIC PPID PPM1E PPM1K PPME1 PPP1R12B PPP1R3C PPP2R2A PPP2R3A PPP2R5A PPP2R5B PPP3CB PPP3CC PRAC1 PRICKLE2 PRKACB PRKCD PRKG2 PRMT2IP PROS1 PRPS2 PRR27 PRRC1 PRRG1 PRUNE1 PSMA1 PSMB5 PSMD5 PSME4 PTCHD4 PTGFR PTGFRN PTHLH PTN PTPMT1 PTPN13 PTPN14 PTPN9 PTPRD PTPRZ1 PTRH2 PTS PVR PXDC1 PYGL PYGO1 PYGO2 PYHIN1 QDPR QPCT QTGAL RAB11A RAB15 RAB1A RAB22A RAB2A RAB2B RAB32 RAB38 RAB3B RAB5A RAB5B RAB6A RAB9A RABAC1 RABGGTA RABGGTB RAC2 RADX RAI14 RAP1GDS1 RAP2C RARG RARS1 RASA1 RBM24 RBMS1 RCAN1 RCN2 RCOR3 RCVRN RECK REEP2 REEP3 REEP5 REST RFFL RFTN2 RFX6 RGMB RGS1 RGS12 RGS18 RGS5 RHOBTB1 RHOD RHOJ RHOU RIPK2 RMDN2 RMND1 RNASEH1 RNASEL RND3 RNF14 RNF144A RNF144B RNF152 RNF17 RNF181 RNF182 RNF212 RNF220 RNF6 RNMT ROR1 ROR2 RPA1 RPL14 RPL27A RPL31 RPL37A RPN2 RPRD1B RPRD2 RPS27L RPSA RRAGD RRM2B RSPH3 RTCA RTL10 RTN1 RUBCNL RUNDC3B RUNX1 RUNX2 RWDD1 RWDD4 RXRA SACM1L SACS SALL2 SAMD11 SAMD4A SAP18 SAR1A SARAF SART3 SASH1 SC5D SCAMP1 SCAMP5 SCAND3 SCARA3 SCMH1 SCN9A SCO2 SCOC SCP2 SCPEP1 SDAD1 SDHB SDK1 SDSL SEC22B SEC22C SEC23A SEC24D SEC62 SELENBP1 SELENOK SELENOS SELENOT SEMA3A SEMA4B SERAC1 SERINC1 SERINC5 SERP1 SERPINA3 SERPINB6 SERPINB9 SERPINF1 SESN3 SETBP1 SETD3 SETDB1 SETDB2 SEZ6L2 SFRP1 SFRP4 SFT2D1 SGCD SGIP1 SGTB SH2B2 SH3PXD2A SH3RF1 SH3RF2 SHB SHMT1 SIL1 SIPA1L2 SKAP2 SKIC3 SLC12A1 SLC12A7 SLC13A3 SLC14A1 SLC17A3 SLC17A5 SLC1A1 SLC20A1 SLC25A26 SLC25A32 SLC25A35 SLC25A4 SLC29A4 SLC2A12 SLC30A5 SLC30A7 SLC31A1 SLC35E1 SLC35F2 SLC35F3 SLC35F5 SLC38A3 SLC39A14 SLC39A6 SLC39A7 SLC6A15 SLC7A2 SLC7A6 SLC8B1 SLC9A1 SLC9C2 SLCO3A1 SLFN12 SLITRK4 SLITRK6 SLMAP SMAD6 SMAD9 SMARCC2 SMOC1 SMTN SMURF1 SMURF2 SMYD4 SNAP23 SNAP47 SNAPC1 SNCAIP SNRNP200 SNRPN SNX14 SNX25 SNX6 SOCS3 SOD2 SOD3 SOX13 SOX4 SOX5 SPATA18 SPATA22 SPATA3 SPATS2 SPCS1 SPCS3 SPECC1 SPINK7 SPOCD1 SPON2 SPRED1 SPRY2 SPRYD7 SPTY2D1 SQLE SQOR SRGN SRP54 SRP72 SRPRA SSBP2 SSR1 SSR3 ST6GALNAC5 STAG2 STAM STAT3 STEAP4 STK11IP STK17A STRN3 STX12 STXBP2 SULF2 SUOX SYAP1 SYNC SYNE3 TADA1 TAF1D TAF9B TAGLN3 TAOK3 TBC1D10A TBC1D16 TCAIM TCEAL7 TCEAL8 TCOF1 TCTN2 TEAD1 TEAD2 TEF TENM1 TES TET3 TGFB2 THOC7 THRA THRB THSD4 THUMPD3 THY1 TICAM2 TIGD1 TIGD7 TIMM17A TLCD1 TLCD4 TLCD5 TLE3 TLE5 TM2D1 TM9SF2 TM9SF3 TMBIM1 TMBIM4 TMCO4 TMED1 TMED5 TMEFF2 TMEM117 TMEM119 TMEM156 TMEM165 TMEM184B TMEM217 TMEM220 TMEM245 TMEM39B TMEM52B TMEM87B TMEM94 TMF1 TMTC3 TNFAIP2 TNFRSF10D TNFRSF11B TNIP1 TNS2 TOM1 TOP3A TOR1AIP2 TOR3A TP53TG5 TPM1 TPRG1L TRAF3 TRAF3IP3 TRAPPC3 TRAPPC4 TRHDE TRIB2 TRIM32 TRIM62 TRIO TRIT1 TRNT1 TRPA1 TRPC3 TRPM4 TRRAP TSHZ2 TSPAN12 TSPAN15 TSPAN18 TSPAN2 TSPAN5 TSPAN7 TSPYL2 TSSK6 TTC27 TTC8 TTLL13 TTLL7 TUBB2B TUSC3 TWIST1 TWSG1 TXLNB TXNDC11 TXNDC15 TXNL4A TYW3 UBA3 UBALD2 UBASH3B UBE2D2 UBE2E2 UBE2F UBE2J1 UBE3A UBE3B UBQLN2 UCHL3 UFSP1 UGCG UGDH ULBP2 ULK4 UNC5B USO1 USP21 USP51 USP53 USP6 UTP3 VASH2 VAX2 VEGFC VEZF1 VEZT VGLL3 VNN1 VPS13A VPS37A VRK2 VTI1B WASF3 WDFY2 WDR37 WDR41 WDR5B WDR91 WDSUB1 WIPF3 WIPI1 WNT2 WNT5A WSB2 WWC2 XAF1 XRCC4 XYLT1 YIPF5 YY1AP1 ZBTB10 ZBTB18 ZBTB37 ZC2HC1A ZC3H10 ZC3H12A ZCCHC14 ZCCHC17 ZDHHC2 ZDHHC20 ZFAND4 ZFP37 ZFP41 ZFYVE27 ZNF132 ZNF23 ZNF253 ZNF264 ZNF274 ZNF37A ZNF384 ZNF385A ZNF471 ZNF521 ZNF544 ZNF596 ZNF610 ZNF622 ZNF652 ZNF672 ZNF678 ZNF687 ZNF710 ZNF76 ZNF81 ZNF92 ZPLD1 ZSCAN30 ZSWIM8 ZXDA

Column: 1755-8794-3-12-S4.XLS-Sheet1-Gene_Symbol
Caption: both BG01V APCs and the twenty-three glioblastoma samples relative to H9 APCs (Additional file **4**)  Additional file 4Table S3: Differentially expressed gene transcripts in GN v. C cell populations. Excel spreadsheet of all differentially expressed genes in BG01V APCs (samples G) and glioblastoma patient samples (samples N) relative to H9 APCs (samples C) and referred to in the text as the GNvC comparison. All data filtered using a p value of < 0.02  Click here for file
Genes (992): A2M AADAC ABCC4 ABHD10 ABHD5 ABLIM3 ACAD10 ACAD11 ACAT2 ACO1 ACOT13 ACOT8 ACSL4 ACTC1 ACVR1 ACYP1 ADAMTS12 ADAMTS19 ADAMTS2 ADAMTS6 ADAMTSL5 ADAP2 ADAR ADARB1 ADGRL2 ADK AEBP1 AFG2B AGPAT1 AHRR AK5 AKIP1 AKNA AKR1B1 AKR1B10 AKR1C1 ALDH1B1 ALDH3A2 ALG5 ALG9 ALKBH6 ALS2CL AMMECR1L AMPD3 ANAPC10 ANGPT1 ANKFY1 ANKRA2 ANKRD1 ANKRD13B ANKRD27 ANKRD37 ANO10 ANXA10 APCDD1L APH1A APOE AREG ARFGEF1 ARHGAP10 ARHGAP20 ARHGAP22 ARHGDIB ARHGEF28 ARNT2 ARPC5L ASAP1 ASAP3 ASL ASPHD1 ASTN1 ATOSB ATP13A3 ATP1B1 ATP1B3 ATP2C1 ATP5MJ ATP5PB ATP6V1D ATP6V1H ATP8B1 AXIN2 AZI2 B3GNT2 B4GALT4 BACH2 BAIAP2L1 BBS7 BCAR3 BCAS3 BCL10 BCL9 BDKRB1 BDKRB2 BDNF BLTP1 BLTP3A BMP2 BMP6 BMPER BNC1 BPGM BRK1 BST1 BTN2A1 BTRC C10orf67 C18orf32 C1QTNF5 C1orf56 C22orf23 C2CD5 C3orf52 C5orf46 CALHM5 CAP1 CAPZB CARD19 CASC3 CBLN3 CBR3 CBX5 CCDC127 CCDC3 CCDC50 CCDC81 CCDC90B CCL7 CCM2 CCNDBP1 CD274 CD44 CD58 CD59 CDC16 CDC42EP2 CDCP1 CDH6 CDK17 CDK5RAP1 CDK7 CDKL1 CEBPZ CEMIP CEMIP2 CENPT CEP20 CEP68 CERS6 CFB CFI CHCHD6 CHD4 CHI3L1 CHIC2 CHORDC1 CHRDL2 CHST11 CHUK CIAPIN1 CISD1 CLDN1 CLEC1B CLMP CLN8 CLTB CLU CMC2 CMPK1 CNN1 CNNM3 COA4 COA8 COL25A1 COL4A1 COL4A6 COL7A1 COLEC10 COLEC12 COMMD6 COMMD8 COP1 COPS4 COPS5 COX16 COX18 COXFA4L3 CPOX CPXM1 CREBBP CRELD1 CRLS1 CRYZ CRYZL1 CSGALNACT1 CSRNP3 CSRP1 CST1 CST2 CSTB CTCF CTNNAL1 CTPS1 CTSH CTSZ CUL2 CUL4A CWC27 CXCL1 CXCL2 CXCL3 CXCL5 CXCL6 CXCL8 CYTL1 DARS2 DAXX DCAF4 DCHS1 DCTD DCUN1D5 DDAH1 DDX10 DDX3Y DEF8 DEGS1 DEPDC7 DERL1 DGKA DHRS1 DHRS7 DHX15 DIAPH3 DIO2 DIS3 DIS3L2 DNAJA2 DNAJB4 DNAJB9 DNAJC25 DNMT3A DNTTIP2 DOCK11 DPH3 DPM1 DPP7 DRAP1 DSP DTNBP1 DTWD1 DYNC1LI1 DYNLT3 EBF1 EBNA1BP2 EEF1E1 EIF1B EIF2A EIF2B3 EIF4E EIF5A2 EIPR1 EMC2 EMC3 EMC8 ENTPD4 ENTPD7 ENY2 EPGN EPHX2 ERAP2 ERCC5 ERCC6 ERCC8 EREG ERG ERLEC1 ETF1 ETFA ETHE1 ETV1 EXOSC7 EXT1 EXTL2 F3 FABP3 FADS3 FAHD1 FAM110B FAM120C FAM13C FAM163A FAM174A FAM177A1 FAM216A FAS FBLN2 FCF1 FDCSP FDFT1 FGF2 FGF7 FKBP11 FKBP1B FKBP5 FLCN FMR1 FOXO1 FRA10AC1 FUOM FZD8 GABRA2 GAS6 GBE1 GCAT GDAP1 GDF6 GDNF GFM2 GGH GIT1 GK GLRX GMPR2 GNA11 GNG11 GNL3 GNPDA2 GNRH1 GOLGA5 GOLGA8A GPC4 GPNMB GPR107 GPR141 GPR176 GPR180 GPRASP3 GPRC5B GRAMD4 GREM1 GRK5 GRPEL1 GRSF1 GTF2E2 GTF2F2 GTF2H1 GTF3A GTPBP4 GUCY1A1 GUCY1B1 H1-3 H1-4 H2AJ H2BC12 H2BC14 H3C2 H4C6 HACD1 HACD2 HACL1 HAPLN1 HARS1 HBD HBE1 HBEGF HDAC6 HDAC9 HDIP1 HEG1 HERC4 HFE HIKESHI HMCN1 HNMT HNRNPU HOXA5 HOXB5 HOXB6 HOXB7 HOXB8 HOXC6 HOXC8 HOXD9 HRAS HSD11B1 HSD17B2 HSPA1A HTATIP2 HTATSF1 HTR1B HTR7 ICAM5 IDI1 IFI27L1 IFI27L2 IFNA17 IFNE IFT25 IGF1 IGF2BP1 IGFBP2 IKBIP IL11 IL12A IL15 IL18 IL1A IL1B IL24 IL6 IL7R IMP3 ING2 INTS6 IPO9 IRAK1 ITFG1 ITGB1BP1 JKAMP JRK KARS1 KAT7 KCMF1 KCTD20 KCTD4 KCTD9 KIAA1191 KIFBP KLC1 KPNA4 KRT33B KRT34 KRTAP4-11 KTN1 KYAT3 KYNU L3HYPDH LACTB LAMA5 LAMC2 LBR LDLRAD4 LHX8 LIF LIMS2 LMNB1 LPAR6 LPXN LRP11 LRP12 LRRC2 LRRFIP1 LTO1 LUZP1 LXN LYPD6B LYPLA1 LYRM7 MAB21L1 MAB21L2 MACIR MADD MAFK MAGEH1 MAGEL2 MALSU1 MAML1 MAN1C1 MAP1LC3B MAP3K20 MAP3K7CL MAPK8 MARCKS MBD2 MBOAT7 MCEE MCTP2 MEAK7 MECP2 MED21 MED27 METAP1 MGAT5 MGMT MICAL2 MICALL1 MICU3 MINDY3 MKKS MMADHC MMP3 MNAT1 MOB4 MOCOS MPG MPHOSPH6 MPP4 MPPE1 MPZL3 MRGPRF MRPL13 MRPL18 MRPL3 MRPL33 MRPL39 MRPL44 MRPL50 MRPS18C MRPS33 MSC MSMO1 MSX2 MTERF2 MTERF3 MTFMT MTIF3 MTMR2 MTMR4 MTSS1 MTUS1 MYDGF MYH9 MYLIP MYOCD MYPN NAALADL2 NABP1 NAV2 NBEAL1 NCEH1 NCOA1 NCOA2 NCOA7 NDN NDUFAF1 NDUFAF5 NDUFS4 NECTIN3 NEDD4 NEGR1 NEK2 NEXN NF2 NFIA NFKBIZ NIBAN1 NKX3-1 NLGN1 NLRP1 NOB1 NOP16 NOS1AP NPPB NR1H3 NRG1 NSUN7 NTAN1 NTAQ1 NTN4 NUCKS1 NUDCD1 NUDT22 NUDT5 NUMB OCIAD2 ODAPH OR10A3 OR52L1 OR5P2 OR8H2 OSER1 OSGIN2 OTUB2 OXTR P4HA3 PABIR3 PAFAH1B2 PAPPA PAQR5 PARP1 PATZ1 PAWR PBLD PBX1 PCMT1 PCNX4 PDCD10 PDCD1LG2 PDCD4 PDE11A PDHB PDHX PDLIM1 PEDS1-UBE2V1 PER3 PEX11B PEX3 PEX5 PEX6 PEX7 PFAS PFDN4 PFDN6 PGRMC2 PHACTR2 PHTF1 PHTF2 PIEZO2 PIGF PIH1D1 PIK3C3 PIK3CD PIK3R1 PISD PKNOX1 PKP2 PLK1 PLN PLPP3 PLPPR2 PLXDC1 PLXNA2 PMM1 PMM2 PMP22 PNMA8A PNPO PODN POLH POLR1D POMP POU2F2 PPFIBP2 PPIF PPME1 PPP1R3C PPP1R9B PPP2R2B PPP2R2D PPP2R3C PPP2R5B PPP3CB PPP3CC PRAC1 PRDX3 PRIM1 PRKAG2 PRKG2 PRKRA PROM1 PROS1 PSG4 PSG9 PSMA2 PSMB7 PSMD2 PSMD5 PTGFRN PTHLH PTK2B PTN PTP4A1 PTPN13 PTPN3 PTPRD PTRH2 PTS PVR QPCT RAB11A RAB18 RAB29 RAB32 RAB3A RAB3B RAB6A RABGEF1 RABGGTB RAD51D RAET1L RAP1GDS1 RARS1 RARS2 RASA1 RASA2 RASSF1 RASSF5 RB1CC1 RBM24 RC3H2 RCAN2 RDH11 RECK REEP5 RFC5 RFLNA RGMB RGS5 RHOD RHOU RINT1 RIOK2 RIOK3 RIPK2 RMDN1 RMDN2 RMND1 RNASE1 RNASEL RNF121 RNF139 RNF152 RNF181 RNF6 ROCK1 RPA1 RPE RPL10 RPL14 RPL27A RPP38 RPS11 RRP36 RTCA RWDD4 SARAF SBDS SC5D SCARA3 SCFD1 SCN9A SCO2 SCRN2 SDHAF4 SDHB SDHD SEC22C SEC24B SELENOS SEMA6B SERINC5 SERPINB7 SERPINB8 SERPINB9 SESN3 SETBP1 SETD3 SETDB1 SFR1 SFXN1 SGCB SGCD SGIP1 SH3PXD2A SH3RF1 SH3RF2 SHMT1 SIPA1L1 SIPA1L2 SKIC8 SKIDA1 SLC17A5 SLC17A9 SLC1A3 SLC20A1 SLC22A3 SLC22A4 SLC25A16 SLC25A26 SLC25A32 SLC27A6 SLC31A1 SLC35A2 SLC35F3 SLC35F5 SLC37A1 SLC38A4 SLC39A7 SLC40A1 SLC4A7 SLC6A15 SLC9A5 SLFN11 SLITRK6 SLK SLMAP SMARCC2 SMC1A SMTN SMURF2 SNAPC1 SNRNP27 SNRNP48 SNRPC SNTB1 SNX24 SNX25 SPAG5 SPATA18 SPCS1 SPCS3 SPECC1 SPON2 SPOP SPRYD7 SPTY2D1 SRP54 SRR SSBP2 ST3GAL1 ST3GAL3 ST6GALNAC5 ST8SIA4 STAMBPL1 STARD10 STARD13 STARD3NL STARD8 STAT3 STAT5B STC1 STEAP1 STK17B STN1 STRBP STX12 SUCLG2 SUCNR1 SUV39H1 SYAP1 SYT12 TADA1 TAF1 TAF1D TAF9 TAF9B TALDO1 TAMALIN TANK TARS3 TBC1D2 TBX3 TCF21 TCP11L1 TEF TET3 TFAP2A TFB1M TFPI2 TFRC TGDS TGFBR1 THOC7 THRB THSD4 TIGD1 TIMELESS TIMM21 TIMP3 TIPARP TLCD4 TLE1 TLE3 TM2D1 TM2D2 TM4SF1 TMEM156 TMEM171 TMEM217 TMEM219 TMEM220 TMEM245 TMEM255B TMEM45A TMEM52B TMEM60 TMEM68 TMEM87B TMF1 TMPO TNFRSF10D TNFRSF11B TNIP1 TOP3A TPM1 TRAPPC13 TRAPPC6B TRHDE TRIM32 TRIM62 TRMT10C TRNT1 TRPA1 TRPM4 TSG101 TSHZ3 TSPAN15 TSPAN2 TSPAN7 TSPO TTC27 TTC9C TTPAL TUBA1B TUBB2B TXNDC11 TXNDC15 TXNL1 TXNL4A TYRP1 TYW3 UBA5 UBASH3B UBE2D2 UBE2F UBE2J1 UBE2Q2 UBE2V2 UCHL3 UFSP2 UGCG UGGT2 UIMC1 ULBP2 UNC45A UNC5B USP14 USP30 USP44 USP46 USP47 USP51 USP9Y UTP3 UTS2B VASH1 VCPKMT VDAC2 VEGFC VEZF1 VEZT VGLL3 VKORC1L1 VPS13A VPS37A VPS4A VPS4B VTI1B WDFY2 WDR46 WDR83 WIPF3 WIPI1 WLS WNT2 WNT5A WWC2 XPO6 XRCC4 YIPF1 YIPF5 ZBED3 ZBTB10 ZBTB18 ZBTB33 ZBTB37 ZC3H10 ZC3H12A ZDHHC17 ZDHHC7 ZFP36L2 ZFTRAF1 ZHX1 ZNF121 ZNF20 ZNF23 ZNF28 ZNF419 ZNF512 ZNF521 ZNF561 ZNF587 ZNF622 ZNF641 ZNF664 ZNF700 ZNF81 ZPLD1 ZRANB1 ZRSR2 ZUP1 ZXDA

Column: 1755-8794-3-12.nxml--Gene
Caption: cells are reportedly down regulated when glioblastoma cell lines are grown as adherent cultures [**2**]  Markers over expressed in premalignant astrocytic stem-like/progenitor cells (GN > CD)RGS5CHI3L1FKBP5LPHN2SLC40A1IGFBP2SERPINB9PPP2R2BPROM1ST8SIA4GPC4P2RY5LASS6SNTB1KCNMB4ASTN1CCDC3RHOUMTUS1PPAP2BZNF238
Genes (21): ADGRL2 ASTN1 CCDC3 CERS6 CHI3L1 FKBP5 GPC4 IGFBP2 KCNMB4 LPAR6 MTUS1 PLPP3 PPP2R2B PROM1 RGS5 RHOU SERPINB9 SLC40A1 SNTB1 ST8SIA4 ZBTB18

Column: 1755-8794-3-12-S6.XLS-Sheet1-Gene_Symbol
Caption: As indicated in Figure **6**  Additional file 6Table S5: Differentially expressed gene transcripts in premalignant astrocytic stem-like/progenitor cells (GN v. CD). Excel spreadsheet of the 311 differentially expressed genes (indicated in Figure 7) in BG01V APCs (samples G) and glioblastoma patient samples (samples N) relative to CCF-STTG1 astrocytoma cells (samples D) and H9 APCs (samples C) and referred to in the text as the GNvCD comparison. All data filtered using a p value of < 0.02  Click here for file
Genes (297): A2M ABCC4 ACAD11 ACAT2 ACSL4 ACVR1 ADAMTS19 ADAMTS2 ADAP2 ADGRL2 ADK AFG2B AHRR AK5 AKNA AKR1B1 AKR1C1 ALG5 ALG9 ALS2CL ANGPT1 ANKRD13A ANKRD27 ANKRD37 ARHGAP10 ARHGAP20 ARHGAP22 ARHGDIB ARHGEF28 ARNT2 ASL ASTN1 ATP1B1 ATP1B3 ATP2C1 B3GNT2 BACH2 BCAS3 BDKRB1 BDNF BLTP3A BLVRA C18orf32 CAPZB CBR3 CCDC3 CCM2 CD58 CD59 CDK5RAP1 CEBPZ CEP20 CERS6 CFB CFI CHI3L1 CHORDC1 CIAPIN1 CISD1 CLU CMC2 CNNM2 CNPPD1 COA4 COL7A1 COP1 COPS5 COX18 CPOX CRISPLD1 CSRNP3 CTNNAL1 CWC27 DCTD DDX3Y DENND5B DEPDC7 DHRS1 DHX15 DNTTIP2 DPP7 DTWD1 DYNC1LI1 DYNLT3 EIF1AY EIF4E EMC2 EPHX2 ERCC8 ERG EXT1 FABP3 FAM110B FASTKD1 FBLN2 FCF1 FEZ1 FGF7 FKBP3 FKBP5 FOXO1 FRA10AC1 GDNF GGH GNG11 GNRH1 GPC4 GPR141 GPR176 GPRASP3 GRK5 GTF2E2 HFE HIKESHI HTATSF1 IFI27L2 IFT25 IGFBP2 IL12A IL18 IMP3 ING2 IRAK1 ITGB1BP1 JKAMP KARS1 KATNA1 KCNMB4 KTN1 KYAT3 KYNU LACTB LOXL4 LPAR6 LRIG1 LRRFIP1 LYPD6B LYPLA1 MALSU1 MARCKS MBD2 MCTP2 MEAK7 MED21 MFAP4 MGMT MINDY3 MKKS MNAT1 MOCOS MRGBP MRPL13 MRPL18 MRPL33 MRPL39 MRPL50 MRPS18C MRPS33 MSC MTERF3 MTFMT MTIF3 MTUS1 MYDGF NEXN NFIA NKX3-1 NLGN4Y NOB1 NOS1AP NOX4 NSUN7 NTAN1 NTAQ1 NUDT22 NUDT5 OSER1 PCMT1 PDCD10 PDLIM1 PFAS PHTF1 PIGF PIH1D1 PIK3CD PKNOX1 PLPP3 PMM1 PPP2R2B PPP2R2D PPP2R3C PRKAA1 PRKRA PROM1 PRXL2A PSMA2 PTK2B PTS RAB29 RAB32 RABGEF1 RALA RASA1 RASSF5 RB1CC1 RC3H2 RGS5 RHOU RINT1 RMDN1 RNASE1 RPP38 SBDS SCRN2 SEMA6B SERPINB9 SFR1 SGCB SGIP1 SIPA1L1 SKIC8 SLC1A3 SLC27A6 SLC40A1 SLC9A5 SLFN11 SLK SNRNP27 SNRPC SNTB1 SPON2 ST3GAL1 ST8SIA4 STAMBPL1 STARD13 STARD3NL STARD8 STAT5B STC1 STEAP1 STK17B STN1 SUCLG2 TAF9 TALDO1 TANK TFAP2A TIMM21 TIMP3 TIPARP TM2D2 TM4SF1 TMEM171 TMEM45A TMEM60 TPM1 TRAPPC13 TRAPPC6B TSHZ3 TSPO TUBA1B TUBB2B TXNL1 TYW3 UBA5 UBE2Q2 UBE2V2 UFSP2 UIMC1 UNC45A USP30 USP46 USP47 USP9Y VAMP5 VASH1 VCPKMT VDAC2 VPS4B VSTM4 WLS WNT2 WWC2 YIPF1 ZBED3 ZBTB18 ZBTB33 ZDHHC17 ZHX1 ZNF121 ZNF20 ZNF28 ZNF419 ZNF587 ZNF664 ZNF700 ZUP1

Column: 1755-8794-3-12-S5.XLS-Sheet1-Gene_Symbol
Caption: H9 APCs (C). The complete list of 499 transcripts is shown in Additional file **5**  Additional file 5Table S4: Differentially expressed gene transcripts in astrocytic cancer cells (GND v. C). Excel spreadsheet of all genes exhibiting differential expression patterns in BG01V APCs (samples G), glioblastoma patient samples (samples N) and CCF-STTG1 astrocytoma cells (samples D) relative to H9 APCs (samples C). The list contains the 499 genes identified (indicated in Figure 6) at the intersection of GDvC (Additional file 2, Table S2) and GNvC (Additional file 4, Table S3) and referred to in the text as the GNDvC comparison. All data filtered using a p value of < 0.02  Click here for file
Genes (482): ABHD10 ABHD5 ABLIM3 ACAD10 ACO1 ACTC1 ADAMTS12 ADAMTS6 ADAR ADARB1 AEBP1 AGPAT1 ALDH1B1 ALDH3A2 AMMECR1L AMPD3 ANKFY1 ANKRD13B ANO10 ANXA10 APH1A APOE ARHGAP20 ASAP1 ASAP3 ASPHD1 ATP13A3 ATP2C1 ATP5MJ AZI2 B4GALT4 BBS7 BCAR3 BCL10 BCL9 BDKRB1 BDKRB2 BDNF BMP2 BMP6 BMPER BNC1 BPGM BST1 BTN2A1 BTRC C1QTNF5 C1orf56 C2CD5 C3orf52 C5orf46 CALHM5 CCNDBP1 CD274 CD44 CDC16 CDC42EP2 CDCP1 CDH6 CDK17 CDK7 CEMIP2 CEP68 CHCHD6 CHD4 CHIC2 CHST11 CLDN1 CLN8 CLU CMPK1 CNN1 CNNM3 COA8 COL25A1 COL4A1 COL4A6 COLEC10 COLEC12 COMMD6 COMMD8 COX16 COXFA4L3 CPXM1 CREBBP CRYZ CSGALNACT1 CSRP1 CST1 CST2 CTNNAL1 CTSH CTSZ CUL2 CUL4A CXCL1 CXCL5 CXCL6 CXCL8 CYTL1 DCHS1 DCUN1D5 DDAH1 DDX10 DEGS1 DERL1 DGKA DHRS1 DHRS7 DIO2 DIS3 DIS3L2 DNAJB4 DNAJB9 DNAJC25 DNMT3A DPH3 DPM1 DRAP1 DSP DTNBP1 DYNLT3 EBF1 EIF2A EIF5A2 EMC3 ENTPD4 ENTPD7 EPGN ERAP2 ERCC5 ERCC6 EREG ERLEC1 ETF1 ETFA ETHE1 ETV1 EXOSC7 EXT1 F3 FAM120C FAM163A FAM174A FAM177A1 FAS FDCSP FDFT1 FGF2 FGF7 FKBP11 FLCN FMR1 FZD8 GABRA2 GAS6 GBE1 GDAP1 GFM2 GLRX GNA11 GNL3 GOLGA5 GOLGA8A GPNMB GPR107 GPR176 GPR180 GPRC5B GRAMD4 GREM1 GRK5 GRSF1 GTF2F2 GTPBP4 GUCY1A1 GUCY1B1 H2AJ HACD1 HACL1 HAPLN1 HBD HBEGF HDAC6 HDAC9 HDIP1 HEG1 HERC4 HNMT HOXA5 HOXB5 HOXB6 HOXB7 HOXB8 HOXC6 HOXC8 HOXD9 HSD17B2 HSPA1A HTATIP2 IFNA17 IGF2BP1 IKBIP IL11 IL1A IL6 IL7R ITFG1 JRK KAT7 KCMF1 KIAA1191 KIFBP KPNA4 KRT33B KRT34 KYAT3 KYNU L3HYPDH LACTB LAMA5 LAMC2 LBR LDLRAD4 LIF LPXN LRP12 LRRC2 LTO1 LUZP1 LXN MAB21L1 MACIR MADD MAGEH1 MAGEL2 MAML1 MAN1C1 MAP1LC3B MAP3K20 MAPK8 MBOAT7 MEAK7 MECP2 METAP1 MGAT5 MGMT MICAL2 MICALL1 MICU3 MMADHC MOB4 MRPL3 MSMO1 MTERF2 MTMR4 MYDGF MYH9 MYLIP NAALADL2 NABP1 NBEAL1 NCOA1 NCOA7 NDUFS4 NECTIN3 NEGR1 NEXN NF2 NFKBIZ NIBAN1 NR1H3 NRG1 NTN4 NUCKS1 NUDCD1 NUMB OCIAD2 ODAPH OR52L1 OR8H2 OTUB2 OXTR PAPPA PATZ1 PAWR PCNX4 PDCD1LG2 PDCD4 PDE11A PDHB PDHX PEDS1-UBE2V1 PER3 PEX7 PFDN4 PGRMC2 PHACTR2 PIEZO2 PIK3C3 PIK3R1 PISD PKP2 PLPPR2 PLXDC1 PLXNA2 PMM2 PMP22 PODN POLR1D POMP POU2F2 PPME1 PPP1R3C PPP2R5B PPP3CB PPP3CC PRAC1 PRKG2 PROS1 PSMD5 PTGFRN PTHLH PTN PTPN13 PTPRD PTRH2 PTS PVR QPCT RAB11A RAB32 RAB3B RAB6A RABGGTB RAP1GDS1 RARS1 RASA1 RBM24 RECK REEP5 RGMB RGS5 RHOD RHOU RIPK2 RMDN2 RMND1 RNASEL RNF152 RNF181 RNF6 RPA1 RPL14 RPL27A RTCA RWDD4 SARAF SC5D SCARA3 SCN9A SCO2 SDHB SEC22C SELENOS SERINC5 SERPINB9 SESN3 SETBP1 SETD3 SETDB1 SGCD SGIP1 SH3PXD2A SH3RF1 SH3RF2 SHMT1 SIPA1L2 SLC17A5 SLC20A1 SLC25A26 SLC25A32 SLC31A1 SLC35F3 SLC35F5 SLC39A7 SLC6A15 SLITRK6 SLMAP SMARCC2 SMTN SMURF2 SNAPC1 SNX25 SPATA18 SPCS1 SPCS3 SPECC1 SPON2 SPRYD7 SPTY2D1 SRP54 SSBP2 ST6GALNAC5 STAT3 STX12 SYAP1 TADA1 TAF1D TAF9B TEF TET3 THOC7 THRB THSD4 TIGD1 TLCD4 TLE3 TM2D1 TMEM156 TMEM217 TMEM220 TMEM245 TMEM52B TMEM87B TMF1 TNFRSF10D TNFRSF11B TNIP1 TOP3A TPM1 TRHDE TRIM32 TRIM62 TRNT1 TRPA1 TRPM4 TSPAN15 TSPAN2 TSPAN7 TTC27 TUBB2B TXNDC11 TXNDC15 TXNL4A TYW3 UBASH3B UBE2D2 UBE2F UBE2J1 UCHL3 UGCG ULBP2 UNC5B USP51 UTP3 VEGFC VEZF1 VEZT VGLL3 VPS13A VPS37A VTI1B WDFY2 WIPF3 WIPI1 WNT2 WNT5A WWC2 XRCC4 YIPF5 ZBTB10 ZBTB18 ZBTB37 ZC3H10 ZC3H12A ZNF23 ZNF521 ZNF622 ZNF81 ZPLD1 ZXDA
